Paper: PMC10996017
Gene lists read by software from the paper's tables and supplementary files (Rummagene). Names were converted to human gene symbols, whatever the organism studied; row order is not kept.

Column: ol-27-05-14354.nxml-Table_II-Mutant_gene
Genes (6): DIS3, NRAS, TET2, BCORL1, PDGFRA, CSMD1

Column: ol-27-05-14354.nxml-Table_V-Antibody
Genes (24): TNFRSF8, CD34, KLRB1, DPP4, IL3RA, CD5, TIA1, CD2, CD38, CLEC4C, CD4, DNTT, KLRD1, KIT, MME, CD99, NRP1, ANPEP, NCAM1, ITGAE, CD36, CD7, CD8A, CD33
